Paper: PMC11497397
Source: Rummagene, which extracts columns of genes from supplementary tables. Genes are given as human symbols even where the study used another organism, and not in the table's order.

Column: main.nxml-Table_1-Items
Genes (5): ALYREF, NSUN2, NSUN3, NSUN5, NSUN6

Column: main.nxml-Table_1-Targets
Genes (14): AR, CDH1, E2F1, EGFR, FOXC2, GPX4, NTN1, ORAI2, PKM, QSOX1, SMOX, SRSF2, TIAM2, YAP1
